Paper: PMC12583487
Source: Rummagene, which extracts columns of genes from supplementary tables. Genes are given as human symbols even where the study used another organism, and not in the table's order.

Column: 41419_2025_8020_MOESM1_ESM.docx-0-JMJD3
Genes (7): ALOX5, CD44, GAPDH, LIN28A, POU5F1, PROM1, SOX2

Column: 41419_2025_8020_MOESM1_ESM.docx-1-Antibody_name
Genes (8): ALOX5, CD44, GAPDH, KDM6B, LIN28A, POU5F1, PROM1, SOX2
